Paper: PMC11901123
Gene lists read by software from the paper's tables and supplementary files (Rummagene). Names were converted to human gene symbols, whatever the organism studied; row order is not kept.

Column: ijms-26-02175.nxml-Table_1-Gene_Name; ijms-26-02175.nxml-Table_2-Target_Name
Genes (5): EGFR, PTGS2, CCL2, CASP3, CASP1
